Paper: PMC5226527
Gene lists read by software from the paper's tables and supplementary files (Rummagene). Names were converted to human gene symbols, whatever the organism studied; row order is not kept.

Column: oncotarget-07-49539.nxml--Gene_symbol
Caption: matched with regard to age, sex, and karyotypes, as far as possible (Supplementary Table **2**)  Class comparison (CC) results for BV6-resistant (n = 6) vs. -sensitive cases n = 6)ABLIM1HCG11CYFIP2LOC285957VPS13ASERPINI1ANKRD13ATET2C2orf74HTRA4UBE2L6FAM65BTCF7L2TRAK2SPATA5L1ZNF717SFRS11
Genes (15): ABLIM1, AFG2B, ANKRD13A, CYFIP2, DEMA1, HTRA4, RIPOR2, SERPINI1, SRSF11, TCF7L2, TET2, TRAK2, UBE2L6, VPS13A, ZNF717
